Paper: PMC3909459
Gene lists read by software from the paper's tables and supplementary files (Rummagene). Names were converted to human gene symbols, whatever the organism studied; row order is not kept.

Column: mmc7.pdf-5-Unnamed_0
Caption: Document S2. Article plus Supplemental Information
Genes (23): PIKFYVE, ST6GALNAC6, HACD2, ACSL5, LYPLA2, LCAT, LSS, CERS4, SERINC1, CERS2, DGAT2, GALC, ABHD5, SCD, CH25H, SMPD4, ALOX12B, MTM1, SERINC4, GAL3ST1, ST8SIA5, GLB1, SMPDL3A

Column: mmc2.xls-Supplementary_Table_3-Unnamed_2
Caption: samples (Table 1). Predicted lipid products were identified using the KEGG database (http://www.genome.jp/kegg/). See **Table S2**  Table S2. Full List of Lipid Biosynthetic Enzymes Included in Our RNAi Library, Related to Table 2In the last column, cytokinesis inhibition is reported when present: S = strong > 20% binucleated cells; M = medium < 20% and > 14% binucleated cells; L = low < 14% and > 10% binucleated cells
Genes (242): CERS4, LIAS, PEX2, SMPDL3A, OXSM, ALOX15, SMPD2, SMPD1, DPM1, LARGE1, SRD5A3, LPGAT1, ACSM1, LPIN2, EBP, SCD, PLCE1, FADS1, ELOVL2, PI4KB, CERS1, B4GALNT1, AWAT2, PIK3CB, SMPDL3B, SCD5, PPT1, ASAH1, PIK3R1, ACSM3, SGPP2, HSD17B4, SERINC1, PLA2G4B, PLPP1, INPP5E, LPCAT1, HACD2, SERINC4, AGPAT2, GAL3ST1, SERINC5, ST8SIA5, HACD3, FADS6, PEMT, UGCG, SGMS1, PIK3CD, PIK3CA, PLSCR2, PTDSS1, FDPS, MGLL, PIKFYVE, SPTLC1, HEXB, CERK, PLPP2, PLA2G15, HACD1, ELOVL3, DGAT2, ALOX15B, PTDSS2, CERS5, UGT8, ELOVL1, GNPAT, MOGAT3, FA2H, PLSCR4, ASAH2, PECR, ALG9, OCRL, LYPLA2, KDSR, PTEN, AGPAT4, FIG4, DHCR7, OLAH, FDFT1, PIK3CG, ACADVL, MVD, HADH, B3GNT5, SGPL1, ACACB, PIP5K1A, DEGS2, SELENOI, DHCR24, SPHK2, SGMS2, ACSL4, LPCAT3, PLA2G4F, ACSL1, LPCAT4, PLA2G4A, MTMR3, SPTSSA, PISD, ACSL5, A4GALT, GPAT4, CHKA, ST6GALNAC6, ALDH8A1, LCLAT1, SMPD4, DGAT1, LIPC, SAMD8, ACSM2B, CBR4, FASN, PI4KA, SLC27A1, AGMO, PGS1, PIK3C2A, CDS1, PLD1, IDI2, GLB1, SQLE, PIK3C2B, ACADL, CERS6, ACSM2A, AGK, LPIN1, DEGS1, LIPT2, GGPS1, MBOAT7, MOGAT1, ACOT8, GPAT2, PTGS1, ALDH3A2, IDI1, ABHD5, ELOVL4, PLA2G4C, ACER2, GPAM, HACD4, HMGCS1, LYPLA1, FADS3, ACER1, PIK3C2G, B4GALT6, DOLK, PLA2G6, PTGS2, ECHS1, SLC27A2, AWAT1, DGKE, CHPT1, PLA2G5, GBA3, B3GALNT1, AGPAT1, HMGCS2, GBA2, SC5D, ERG28, ST8SIA3, TECR, MECR, ELOVL6, ELOVL5, SGPP1, CH25H, ALDH1A2, AGPAT3, GLA, SPTLC3, SOAT1, CRLS1, ORMDL3, MBOAT2, AGPAT5, PSAP, ORMDL2, LPCAT2, SPHK1, DGAT2L6, CDS2, PLPP3, CDIPT, MBOAT1, MTM1, AASDHPPT, ORMDL1, SPTLC2, ACSL3, ALOX12B, DPAGT1, LSS, HMGCR, FADS2, SPTSSB, SACM1L, PLA2G1B, PNPLA3, ASAH2B, HADHA, ALOX12, PSAPL1, GBA1, CERS3, CYP51A1, AGPS, GK, MOGAT2, PLSCR3, DOLPP1, GALC, ACAA2, ST3GAL5, PI4K2A, ELOVL7, PLCB1, ST8SIA1, ACSL6, ALOX5, CERS2, HPGDS, PLSCR1, LCAT, SMPD3, B3GALT4, CEPT1, ACER3
